Gene lists read by software from the paper's tables and supplementary files (Rummagene). Names were converted to human gene symbols, whatever the organism studied; row order is not kept.

Genes (7): CD14, CD163, CD44, CD93, FCER1G, VSIG4, VWF
Column: fnagi-14-833402.nxml--Gene_symbol
Caption: that they might play essential roles in the biological process of healthy brain aging (**Table 4**)  Detail information of 10 hub genes in the PPI networkC1QC/C1QA/C1QBCD163FCER1GVSIG4CD93CD14VWFCD44

Paper: PMC8959911
